Source: Rummagene, which extracts columns of genes from supplementary tables. Genes are given as human symbols even where the study used another organism, and not in the table's order.

Genes (2288): CCL8, ALG10B, ERCC4, NR2F2, CIP2A, CAT, SIAE, HSPA8, RAD50, ECHS1, ETFB, PBXIP1, ETS1, HMGN2, B2M, MRPS16, RMI1, ANKHD1, CLK1, PARP12, CBFB, RPS20, UTP20, LRIF1, SCARB1, PTBP1, PCBD1, RAET1L, COPE, DMD, RAN, HSPA1A, ACAP2, NEIL2, INO80C, AMMECR1, ZNF638, PCDH7, ITGAM, DAG1, HLTF, MPP1, MYOM2, CPLANE1, IER2, CNOT4, CDC42BPA, NISCH, ROCK2, AKR1A1, PRRC2C, SELENOS, SLC7A2, GEN1, DYM, AP5M1, PIKFYVE, DKK1, ELP6, ROBO3, EXO5, NUP153, MTDH, SNRPB, HSPE1, CHCHD5, LRRK2, ZEB1, PRDX3, MED11, ONECUT2, EFHC1, SLC25A44, AKAP13, SPOCK3, ACOX1, CSTPP1, PFN1, THOC2, EIF3L, TJP2, MED29, RPS15A, RCN1, BARD1, NEIL1, CFAP119, SPG11, APOOL, POFUT3, LRRC58, DRG1, H2AC25, POLR2E, WNT5A, TIMMDC1, OTUB1, ABHD14B, LCLAT1, DYRK1A, TTPAL, CDKL5, DYNLT1, PBX1, FXYD5, DIAPH3, NUDT3, RAB13, CERCAM, SNRPE, CCDC68, SDHAF1, RPL35, AKT3, MORF4L2, PDLIM3, EIF5, CEP170, CLDN12, KMT2C, H2AZ1, GLT8D2, ZKSCAN1, PIH1D1, EGR3, GINS1, NDUFB9, SF3B5, PDLIM5, DCTN1, PPP2R2A, DHX29, SLC38A1, ATF3, ATP2B1, HSP90B1, UBE2C, ANKRD13C, CD99, NASP, TEX15, LYPLA2, NEO1, NME1, EEA1, UBR1, EDF1, RPS7, CHIC1, ALDOC, MAFG, GPD2, GPRC5A, HS6ST3, QARS1, RAB31, OSBPL8, PAFAH1B2, ENO1, CCDC18, MED8, LRRC40, DISP1, SYNJ1, CEP295, ARL14, CENPT, SPCS3, MIF, ID4, THOC3, ESRRG, UBE2L3, SP110, TUBA1B, DMKN, TIMM50, PRRG1, FAM162A, SERPINB7, MEMO1, RPL26, RPL38, CLOCK, DBF4, GINS2, PPM1E, NAMPT, STX11, NAP1L1, SAP18, BRWD1, TMEM161A, ASXL2, MBTPS2, GK5, ARL6IP1, MMACHC, BAG3, PNRC1, POLR3K, NFKBIA, GALM, AMOTL2, TNC, FIGN, DCAF4, DAD1, HEY1, CMBL, RMND5A, ISOC2, MARK4, UGCG, RACK1, TAF2, TIMM10, ZNF654, CERKL, C11orf68, THRB, DCUN1D5, CYB5A, PTPN11, SRP14, RPL28, HOMER1, LY96, TGOLN2, DNAJB1, BRCA2, GABARAP, PSMB5, PTPN13, PGK1, BCAT1, PRMT1, S100A3, TMEM87A, PTTG1, SEPTIN11, PDGFRL, FOS, RIPK2, OXR1, KAT2B, ZCCHC24, SENP1, CARM1, GMFB, KMT2E, LNPK, DLL3, KPNA6, RIMOC1, HNRNPA0, RPS5, PHACTR4, BDKRB1, LAMTOR5, PPP2R5A, ZNF618, CPSF2, DDX39B, SNU13, ARHGAP5, TUBB, BOLA3, CNBP, NACA, PTPN4, NEMF, ZNF605, POU2F1, ATP11C, VDAC1, PHLDA1, CDS1, ZNF585A, DENND1B, CXCL8, BIRC3, MRPS15, NHP2, GPS1, CDCA2, C8orf76, PFKL, TMOD1, PTBP3, UBE2W, RCAN1, COX6C, RBX1, ATAD2, COX7A2, COMMD6, SDHB, RPL9, NOC3L, LIMA1, MARCHF8, USP37, SLC38A9, NHLRC2, TPR, ETS2, MON2, NDUFS3, MYH9, QSER1, NECTIN4, ALAD, ANXA1, ADD3, SCAF4, PRKAB2, GFOD1, TADA3, LIN28B, FHL1, CD2BP2, EIF2AK3, NOL7, PLA2G12A, E2F8, GNB4, NECTIN2, PTPRF, MGST3, RAB3GAP2, RPS18, FLOT2, NDUFS6, STAG2, PDCD5, THEMIS2, BRI3BP, AKAP11, PUS7L, RPL6, DDX21, CDC26, MRPS7, ZNF142, MRPS11, HNRNPDL, UBE4A, GLIPR1, GALR2, STXBP4, SHKBP1, CXCL3, SLAIN2, ZBTB21, PIK3CA, SLC25A6, RAP2B, PFKFB4, LTV1, SBNO1, RTF1, NAA25, ZNF518B, LAMB2, ARIH1, WDR47, RBM41, DENND11, BTBD7, TUSC2, NECAB1, TTC3, POLR1F, IER5, COA3, PFDN2, TMEM131, DNPEP, NINJ1, OXSR1, RFXANK, WLS, SWI5, CALM2, ALCAM, FBXO25, RPL18A, SLC12A7, NUP58, MFSD1, UBXN4, GJA1, EEF1G, CHIC2, MEPCE, DPCD, XRCC3, NDUFS4, METTL16, RNF145, ETAA1, DDX17, RPL34, PUS7, RFK, YIPF6, ATF4, SPAG7, STMN1, SCAMP1, MTFR1, PRDX5, EMC2, VAMP8, ASB7, MSANTD3, MRPL16, NCOA7, H2AC7, EIF3M, USP18, SYT14, MGA, RUFY3, BANF1, SARNP, TMT1A, FOXO1, EIF4EBP2, SNX22, ATL1, DUSP1, TMEM44, TMA7, ALKBH3, TRAPPC1, CCDC186, COA5, OSTM1, GRPEL2, EIF3E, SLU7, RPL7, ANXA2, IFT70B, BTF3, ELK4, TGFBR3, RNF34, TNNT1, SACS, PRELID1, MANEA, FAM120A, USP8, CPNE1, PIK3R3, C3orf52, HNRNPC, RPS6, SRSF3, BRK1, EFR3A, NETO2, ELOVL6, ATP6V0A2, TECR, NRP1, RPS10, ZNF697, AK4, CSRP2, XBP1, SRSF6, TRIM37, DYNC2H1, WAPL, OAS3, ATAD5, KLF12, SUMO2, HMGB1, MYO5A, PHC3, SPX, RASA2, DIAPH2, YJU2, CWC15, TMTC3, ZDBF2, VDAC2, SNRPA1, ATP5ME, MRPL52, GNPTAB, PCNX4, SESN3, SEMA4D, CBX5, ELOVL4, NPNT, PAAF1, NFIB, DTD2, C19orf53, TRMT112, AAAS, THAP6, FOXN3, NDUFB1, STRA6, RSF1, FOXJ3, PHF5A, TGFBI, SORBS2, GOLGA8A, STRN4, CDK6, ANKRD52, RTCB, RPL8, NEMP1, KIF14, IDE, RAB10, SOX4, BAZ1B, IER3, FOXN2, SLC6A15, BCLAF1, RPL22, FTH1, ZNF197, CLNS1A, TUBB2B, TRIM32, DNAJC3, ERAL1, CDC27, USP54, PARK7, WDR27, PJA2, TIMP1, ANAPC1, GATAD2B, DDX5, RPS9, C2orf42, EBNA1BP2, ALOX5, CCNL1, USP13, LRP8, SNRPG, ABITRAM, CDK5RAP3, RPS3A, BLCAP, NDUFA13, FAM171B, SLC26A2, CAMK4, XIAP, MBNL3, SVIL, LIN54, SELE, ROCK1, UBE3A, BTBD3, SEC11A, TC2N, EIF4A3, ACTB, TNIP2, CUX1, SELENOH, RPL37A, TOMM7, METTL8, PSMD7, CILK1, SMARCB1, UBA6, CCDC77, H1-4, TSC22D3, MAPK9, UQCC2, TMEM187, SUCLG1, TIMM44, RAB11FIP2, ANXA6, ZSCAN21, SRP68, NABP2, ANAPC11, NDUFB11, SELENBP1, PKN2, AGFG1, LYRM7, PPM1G, CTSB, ITGB5, UNC50, LMLN, SNX29, NBEA, RPL29, MECOM, BAX, ATXN10, CD44, CAMSAP2, NUTF2, TRIP12, SOCS4, ABCE1, COX5B, ZYG11B, EPHA4, CFAP96, ANK3, SLC39A6, UBXN7, PSMD4, TSPO, ACTN2, SIX1, ZNF711, DIMT1, NDUFB2, ERGIC3, GRAMD1B, EIF3F, DTWD2, CNPY2, CALCB, DPH1, TIMM17B, NDUFA2, ZNF449, COX17, LGALS3BP, GALK1, SMC4, RUVBL2, ZNF573, CLN5, APOBEC3B, CRISPLD2, AGO2, ATP5F1A, S100A10, ZNF574, STAG1, USP24, CIPC, SIRT4, EIF3K, ABI2, MITF, RPLP2, NCKAP1, HSPA1B, MAP3K2, DDIT4, ORMDL2, PIGU, FERRY3, MTMR9, ZNF451, LASP1, VHL, DDX6, VDAC3, NDUFAF3, EXOSC7, MYO1B, CAMK2G, RASGEF1B, ARID1B, CALM1, HSPA13, UCHL3, NDUFAF2, SEC13, CEP97, INSIG1, UBB, B3GAT3, YY2, TAF9B, KPNA3, PRDX2, SYNJ2BP, BRCC3, PANK3, ODF2L, HMMR, EEF1A1, DNTTIP2, TNIP1, RPAP2, CMTM6, CLIC4, UFL1, SLC25A40, REEP1, SLCO5A1, ZC3HAV1, MRPS24, CCDC6, KIF1B, PHIP, CCL20, VMA22, PPP2R1A, EMP3, ANXA4, CDKN2A, GPATCH4, ART5, CUL5, HSD17B7, HECTD2, KNL1, LARP6, CREB5, PAX6, NT5C2, TMEM143, MOSMO, GOLIM4, TMOD3, NDUFAF8, BUB3, COX14, ANKZF1, CXADR, JAGN1, GDF11, SAMTOR, TUBB2A, PEA15, HMGN3, SFT2D2, ARFGAP2, ZNF460, IL17RD, POLR1C, GLUL, CTSV, HDGFL3, RAMAC, GPHRB, TWNK, CDK17, NONO, SDCBP, SHISA5, MMS22L, SLC27A2, AK6, TRUB1, FPGT, SUCO, PSMD8, PLBD2, EIF4A1, TASOR, NFS1, PTPN6, FTL, EEF1D, THUMPD1, RHBDF1, FER, RPS6KA3, ACTG1, IGF2BP3, USP53, NIN, GTF2E1, POLE2, XPR1, SCAF11, GTF3C6, FAM13C, MTARC2, RPS4X, EXTL2, SKP1, C11orf71, FKBP2, GNL3, ID1, SLC39A10, MYL12A, PALS1, PILRB, SAT1, RPL14, GTF2A1, HSP90AB1, PTPN14, IMMT, NBN, ZNF483, CD70, UBN2, CSNK2A1, MT2A, LRRC37A3, BIRC6, BEX3, SMAD5, PKM, RBM47, NDUFB8, DSG2, FAM217B, ECH1, TNFAIP3, POLK, KIF3A, MYDGF, TNFRSF12A, STK17B, HINT2, CAV1, HECA, CXCL10, PPIA, FAAP24, TYW3, TMEM9B, LDHB, DMAC1, RPSA, PHF23, RPL23A, UQCC5, APPL1, SHOC2, PRKDC, TBC1D31, CSKMT, MYL6, DYNLRB1, OSER1, GNG4, UBL5, CDC42EP3, PHLDA2, NRIP3, UHMK1, TSEN15, ZSCAN9, CCS, INO80D, SAMD11, ATP5MC2, RPS26, SHROOM1, TAOK1, RPL10, DKC1, CLU, PRDM5, BBS4, SLC25A36, PCIF1, ZKSCAN8, MED13, SLC25A3, REST, ID3, ACYP2, MRFAP1L2, MYOF, MTCH2, GPR27, GNG12, TBC1D32, VIM, FBXO33, BEX1, NDUFB7, UQCR11, ITM2B, UFC1, HSPD1, RPL13, NEK1, CLPTM1, MID1, DPY19L1, PCDHGC3, CCNT1, RFC1, SLC41A1, EXOC6, PHACTR2, JUN, NPAT, RHOB, FZD1, RC3H1, PSMC5, PCDH17, UQCRC1, ABTB2, SGPP1, COG4, RALGAPA1, KIF20B, ASB13, SERPINB8, EEF1B2, PLAG1, CRISPLD1, STK35, RPS27A, CEP135, PELO, RPS11, CMTM3, SLC10A3, EGR1, ATP13A3, HMGXB3, ZNF25, SLC16A10, COX6A1, EPCAM, LAMB3, ZFR, STK38L, COX7C, CLIC1, EPB41, RTL8A, CENPE, MOAP1, FCHO2, TMEM45A, CEBPG, JUNB, PCM1, HMGXB4, PGGHG, IKZF5, SF3A1, RAB32, H2BC11, KIF21A, NOP10, ASNS, RPS16, TPT1, FNIP1, GAREM1, FANCM, FRMD6, MTA2, PRDX1, EP300, DCAF10, COX4I1, CENPH, MRPL51, CENPF, CBL, PSMB6, CFL1, TYW5, DNAI3, LRRC1, BAZ1A, PHF3, YWHAH, TACC1, PTP4A1, H3-3B, MXI1, MLLT10, SLC23A2, TRAPPC4, MRPL34, SARS1, TAP1, ZNF134, ERP29, RPL36, ESCO1, RPL37, DSEL, RPL23, PLAC1, ASH1L, ZCCHC2, INTU, PIR, SMCHD1, EXOC5, UQCR10, PCDH9, RTKN2, NUDT5, PSMC2, RPL21, CCT2, HNRNPM, TET1, METTL9, MRPL40, UNC5C, CD69, SOX12, CFAP97, TMEM123, PLD3, MPP3, CDC50A, TMF1, NDUFS2, PEAK1, TRAPPC2L, BICC1, TRIM28, RB1, GNAQ, CACNB4, GOLGA4, CCN1, LIF, MAGI3, ROMO1, FNIP2, FOSB, GLRX2, CXCR4, CENPX, RPS24, IFRD1, ARID4B, FGF9, PIN4, ATP13A1, B3GALT1, ZNF286A, MIER1, CNTLN, COXFA4, WASHC4, GTF3C5, PRKCI, ADI1, NEDD9, RNF150, RICTOR, RPL10A, GRPEL1, ARL6IP5, CLINT1, XPO7, SSR2, CSTB, NUP42, DEPP1, IK, SPINT2, ID2, BACE1, TRIAP1, ATP6V0E1, DRC9, PRP4K, ARPC1A, PNN, TMEM135, HSP90AA1, STS, FBL, MOSPD2, DNAJC22, RPL39L, ZNF462, SPEN, DOP1A, ZBTB5, PSMA2, ENOPH1, NDC1, PGAP1, TRIM59, UBA52, SLC36A1, RUNX1T1, SLC25A39, RPS21, CFAP69, MDM4, LRP6, CHMP2B, ZNF32, PABPC1L, PIAS4, NKTR, SMAD4, ZNF721, CNNM1, ADM, YIPF3, ARRDC4, GDI1, TMEM181, ATP5MG, PYCR3, GSTO2, HOXB5, UBE4B, MRS2, NUAK2, HECTD4, NT5C3A, COMMD5, PDHB, PRRG4, MYC, VCPIP1, RERG, DAP3, MAP2K1, ANKRD36C, HOOK1, NDUFV1, ABCB9, YES1, SLF2, XPO4, LAMTOR2, RPRD2, IRF2BPL, MBNL1, PAQR3, ATAD3B, SLC12A2, MRPL38, CD58, FAM161A, CD14, PSMB7, SIRT2, PPA1, RNF123, GSN, SIVA1, BTBD1, SOX5, MRPL20, TSLP, HLA-F, RPS2, NDUFAB1, GDF15, UBC, RLIG1, CNN3, WDR83OS, ANKRD1, FAM221A, RLIM, ELOVL7, BBX, EIF3J, AP1S2, STMN3, MAX, JAM2, SORL1, RPL31, HSPA4L, ILF2, PTPRG, JUP, NUDT1, EIF1, CREB3L2, ARID2, COPS7B, CELF2, HAGH, DCAF1, DDR1, BEX2, ANKEF1, MAN1B1, TOPORS, ETFA, MDH1, TMEM33, PEBP1, CBS, TP53I3, CEP350, UBFD1, SLC12A9, SLC25A46, SPAG9, YWHAG, UXT, ACYP1, RAVER2, DBI, ATXN7, DPP8, RNASEK, IBTK, PTMA, GLS, PSMA4, ZNF480, CXCL2, TOMM40, RP9, NUCKS1, POLR2H, SLC35B4, RPS8, BAZ2B, UROD, NAP1L3, SYNGR1, MYL12B, ARPC3, LSM7, JPT1, XRCC6, STAM2, AARS1, RPLP0, SEC61B, ZC3H7A, MRPS34, DDHD2, TUBA1C, GNG5, CD47, YAF2, HNRNPA1L2, PTP4A2, ALG2, ZBTB10, MYSM1, CHML, H2BC12, COX7B, NTS, UQCRB, TP53RK, SLC16A9, LRR1, HLA-B, HEXB, ZNF232, EMC4, SNAI2, SUB1, PHF6, IMP3, GPATCH8, GPI, AFF4, ARL13B, ZNF772, KLHL24, TRMT13, ZNF180, ATP5MF, TMEM245, PPIE, ARHGAP18, LARP4, PKD1, LDOC1, PYGL, RAB27A, PRPF40A, CPNE8, PTS, DNAJA1, BMPR2, FNDC3A, ACADSB, ATP5PB, MAGED1, USP49, NDUFA8, ZNG1F, PAPOLG, PECR, ZFC3H1, TPI1, MYL6B, ANKMY2, RMC1, RPL12, RAB9A, SECISBP2L, SIKE1, GPR108, POMP, CPEB4, ETNK1, NAPA, SMG1, ZFP36L1, APEX1, KBTBD6, HNRNPA1, GPX4, TCEAL4, SASS6, LNPEP, CREBBP, IL32, HLA-C, ZNF615, CC2D1A, CETN2, MTF2, RFC4, CCDC181, TEAD1, LCOR, MED12L, HACD2, OST4, TAGLN2, ARHGAP32, PLA2G4C, CEP85L, FUS, DENND5B, SLIRP, CCNT2, POLR2L, TEX264, GYG2, SMARCC2, CEP44, NOA1, FKBP4, SDC4, RPL32, TPM4, SLC1A5, MRPL48, QTRT2, PPIB, NDUFA1, MAP3K8, KIF11, ANKRD26, TSHZ3, PDE12, RPL27A, ZCCHC8, ZNF619, MRPL27, ATP5PO, CEP120, ADPRS, NXPE3, MOB1A, TSNAX, CRYBG3, ENPEP, MAP3K1, TNIK, CHCHD2, TAB3, SNRPA, OCA2, ARL5A, ANLN, PPP1CA, NIPBL, RTRAF, FOXRED2, ZSCAN30, TAF5L, SEC61G, TMED8, ZNF121, DENND4C, IFI30, ACTA2, NIPAL1, RFTN1, GNPNAT1, DCTPP1, GPX1, LEPR, HELZ, KCNK9, RPL35A, YIF1A, MCRS1, RNF7, IRAK2, TAF1A, SLC39A14, PGR, TIMM13, DCK, PSMA3, SULF2, TUT4, PNKD, KCNMB4, PSME1, PLAGL2, RPL36AL, DNA2, VEZF1, DDX11, PSMC1, PTPRK, LBR, NDUFA7, PAXX, RPL27, ACAT2, PFN2, HINT1, KIFBP, RAPGEF6, SETD2, METAP1D, LTN1, LSM3, PLEKHA3, NPPB, BDP1, CYB5R3, CYB5D2, CACYBP, MIS18BP1, MECP2, RDX, NFIA, RPL30, DGLUCY, USP34, FAU, CELF1, ZBTB8A, FKRP, KAT6B, ZNF703, EPC1, RAD23A, EIF4A2, CTSO, H4C3, XRN2, MAP1B, STARD4, EVI5, NAF1, ENAH, PPP1R15A, RPL36A, CCT7, DYRK2, SYNE2, PFDN5, WDR77, PAPSS1, SRSF5, ABHD2, ZFP37, SRPK1, SKP2, ZNF292, AAK1, WDR83, ZNF770, MAP9, GSTP1, EMB, KLHL15, UTRN, ENPP1, NPTX2, ENSA, ALDOA, TMSB10, TNF, PPIP5K2, RPL19, RPLP1, LEMD3, TJP1, LMAN1, ZNF614, FEZ1, XRN1, NIPSNAP1, GBF1, SLC5A3, IL6R, RO60, CEP41, WDR6, TUBA4A, VPS13C, KCNAB1, HAX1, SLC7A1, ROBO1, GTPBP1, NPM1, HMGB2, SELENOK, TENT4B, SNX4, CSRNP3, NXT1, DNAJB14, PRR14L, OPTN, ALDH6A1, TET2, FLG, DEPDC1, FLRT3, DNAH14, MRPL36, DDO, S100A11, TMEM106C, SLC8A1, FANCL, SIM1, PHB1, TEX2, SLC41A2, NDUFA3, CEP126, TBCA, PPP1R21, ORC5, JMJD1C, ATP6V1F, SEMA3C, SLC25A5, ZMYM4, RPS28, POLR2I, RPS13, SNRPD3, FOXO3, CKAP2L, NT5DC3, MAN1A1, SUZ12, CXCL6, ZNF532, MEA1, RPL7A, OAZ1, CDKN3, MRPL49, XPOT, RPRD1B, TNFRSF9, AP2M1, NTMT1, PRKACB, USP42, MYO1D, SMG7, LDHA, TRIP11, PLEKHM3, LRPAP1, RPL17, PDS5A, ZNF281, RPS12, CCL2, KDELR1, RPS14, ZNF24, SPRY2, PURA, PAWR, RNF170, KCTD12, PGF, L3HYPDH, ATG2B, CHD9, WDR43, PPAT, IFNGR2, UBR3, TIMM8B, CXCL1, PDE4B, IGSF3, LRATD2, AFF1, MTPN, TSR2, HOXC9, RPL26L1, AP1G1, RAI14, ILKAP, TMEM256, KIF5B, EIF4EBP1, FNDC3B, ITSN1, ITGAV, EIF6, COL27A1, PSD3, FDFT1, TFPI2, NOPCHAP1, AGPS, VPS13B, AP1S3, E4F1, STK4, HMGN1, DDX39A, PHLDB2, LRP2, RBBP7, WASF1, ZKSCAN3, PPP1R12A, PRKN, SAP130, DNAJC9, RRM2, E2F3, ORC6, RNF217, NFATC3, SMC6, WASL, WNK3, ISYNA1, SCML1, HSPB1, YIPF4, H2AC20, RLF, DNAJC6, ATP5F1B, PFDN1, CEP55, TBC1D9B, RPL11, SSR4, ATRX, CACUL1, TSPAN12, ATM, REL, RC3H2, EMC3, FKTN, CSNK1D, RAB11A, GM2A, G2E3, SLK, LAMA4, CARNMT1, TMEM219, NPC2, MCUB, SOS1, ATP5MC3, RB1CC1, RPS27, IFT27, MYH10, COX5A, RWDD2B, F8, KRAS, MR1, GPRIN3, NEDD4L, IRGQ, ANAPC16, DNAJC1, RFX7, SINHCAF, LARP4B, STT3B, IMPDH2, DBT, TRIM47, RECQL5, PTRH2, ANP32B, RSBN1, SGO2, HOOK3, RPS29, RHPN2, MCFD2, OSBPL1A, MIB1, ZMYM1, MRPL21, ARPC5, HLA-DQB1, ESD, ME1, ATP5MC1, TRPM7, DZIP3, ZFP91, MANF, COX6B1, RELB, NCOR1, PLAU, ANXA3, KIAA0753, SERPINB2, RPL41, IL7, TMPO, FAM193B, KRTCAP2, MAP2K6, PSKH1, STK40, SCN4B, FBXO45, STX7, ZNF148, KLHL5, VKORC1, TALDO1, MAN2C1, SLC25A24, COBLL1, SMAD9, PNISR, NPIPB5, MCM4, TMED7, TSLIG2, ASPM, SVIP, ZDHHC2, TOMM6, SCYL2, HYPK, MAGT1, PHB2, BCKDHA, EDRF1, PRKX, DCTN4, NME2, PMF1, NDUFC2, CTNNAL1, ZNF678, UBQLN1, IL7R, AIFM1, PSMB2, RIC1, NF1, TMEM37, HADHB, ARHGEF40, RABAC1, HIPK2, ATP5MK, SNRPD2, TGS1, SRRM1, GCC2, CKS1B, TIMM17A, FTSJ1, ELF1, ATF2, ZNF507, FAT3, RPL24, PSMB4, RASGRF2, SMC2, NEDD8, CYLD, TMEM50A, RPS25, SPIN1, OCRL, PRDX4, MTMR6, PIGM, RGS19, HELB, MRPL24, SHLD2, COX8A, IRF1, SSTR2, SNRPD1, MAPK1, ZBTB44, GRN, DIPK2A, PRKAA2, COQ8A, PDE3B, RASAL2, MICOS13, DICER1, GPAM, EFNA1, IFIT1, TNRC6B, RPL15, SYDE2, NAA50, LATS1, RPS17, FAM20B, DCUN1D2, SHPRH, FLVCR1, TXN, CEP290, AGO1, PET100, GOPC, PABPC1, SETX, KDM5A, POLD2, STOML2, EWSR1, MRPL18, CSF1, UBXN1, CASP2, C1orf226, PMS1, APRT, TRAM1, ZSCAN16, NELFE, SEM1, PDIA6, WDR90, ZC3H12A, NDUFA11, SNRPC, ATP5MJ, IFITM3, F2R, USP33, RPS3, SERF2, IDI1, SMARCA1, CREB1, RBM27, CDK4, FDPS, CPNE3, STK32A, ZBTB11, IGFBP2, THYN1, DGKH, TCP1, EIF3I, NMB, RPL3, ERI3, CCT5, MINDY2, ADISSP, PITX2, NR3C1, ITGA1, PM20D2, PPP4R2, SCD, ANKRD33B, SOS2, ABAT, BOLA2, KRT8, BAG4, CHD1, PPTC7, AAMDC, GOSR1, NAGK, CCL7, NAA10, WDHD1, APLF, SMC5, SIRT1, TLK1, RIF1, CD59, MMGT1, ATAD2B, RASEF, IP6K2, RARB, ATP5PD, SKIC8, GPS2, FUNDC2, SLC16A14, ATP6V1G1, CCNB1, DCAF8, PNPLA6, ANGEL1, PDK3, TIFA, COPS6, SPG21, MED14, UQCRQ, MORF4L1, KPNA2, RPL18, PSME2, PROSER1, ZWINT, TMEM128, STXBP5, SLF1, SERPINF1, DUSP5, PSMA7, TRIM26, JADE1, FABP5, PRPF39, PBRM1, YEATS4, PSMA6, CCDC167, IPMK, TUT7, TOE1, NGDN, CERT1, ATF7IP, DDOST, HSPB8, GATA4, PPP1R12B, RPL5, POGK, LINS1, JMY, AFF2, ABL2, ACTR2, PTCD2, SSBP1, STRN3, NFKB1, MICOS10, NFKBIZ, MYCBP2, FEM1C, ELOF1, RHOT1, UQCRH, ACSL4, IRF2, CENPW, CAPZB, LAMP3, ELAVL1, LENG8, MIER3, MYO9A, ATP5IF1, NFE2L2, ZBED8, BCLAF3, DGKE, BCL2L1, CADM1, NR1D2, GAS2L3, MRTFB, WNK1, NDUFS5, FIS1, TUBA1A, USP43, XPO1, LCORL, HMOX1, GTF3A, MN1, CAV2, ZNF181, BRCA1, ERGIC1, RBM17, RPS27L, ZFYVE21, RHOA, SPOPL, RNF169, TMT1B, BRWD3, TMEM214, TMEM258, AKR1B1, MOV10, EML5, TAPBP, CDCA7, PRMT7, FAM241A, COG5, GAL, LDLRAD4, IFNAR2, ELF4, HIPK1, HAND1, NDUFB4, CLASP2, IFT140, PRIMA1, LPP, CMAS, HLA-A, NIT2, C17orf67, STRN, TNKS2, POGLUT3, PHGDH, GNA13, RHOBTB3, RAD18, IDH1, TMEM147, RPL4, PA2G4, PAK2, CSNK2B, ATP5F1E, EXOSC4, CAAP1, B4GAT1, DDIT3, ATR, AGGF1, CCT3, REV3L, SNTB2, RPS19, RNASEH2A, PI3, USP44, SOD1, HYCC2, DCTN2, MSH3, CHM, RBPJ, CPD, YJU2B, N4BP2, WDR54, RNMT, CA2, KLF3, MSI2, TUFM, HERPUD1, TMEM222, CALR, ITSN2, KMT2A, EPHX2, ZFYVE16, MAP3K21, HMGN5, NDUFA6, CCNL2, NRIP1, CDK5, TMOD2, BBS2, TTC39A, PHPT1, PCCA, SULT1A1, PGM2L1, MBOAT2, TRAF1, GMCL1, SCML2, MRFAP1, TRMT1, GLCE, PRKAR2A, ZNF644, KLHL8, AHCTF1, WDR36, ABCA5, RPL13A, DYNLL1, SLC3A2, PLAT, LUZP1, SLC44A1, UBE2T, PLPP3, STX4, TNFSF18, WDR62, SLIT2, PGAM1, CLSPN, RNF181, SRSF7, H3-3A, PPIH, RGS17, ZNF280C, PEX1, HIPK3, RAD54L2, ELOB, ZBTB33, IPO7, C1QBP, ENY2, MCM7, NBEAL1, RNF111, ISL1, BTG3, PROK2, PSMB1, ZNF106, CTSH, STX8, VSNL1, RHEBL1, CD83, SENP3, PMVK, LGALS3, PRSS23, FGF2, RAB3B, CGA, LNX2, OFD1, DHCR7, MICA, CDON, ILK, QKI, RAB6A, PCNA, SOSTDC1, RRAGB, RPL39, PHF21A, PRDX6, SEC31B, RRP7A, SCCPDH, MPP7, CKB, NFAT5, RABGGTB, SMURF2, NAXE, TRIM33, KLHL41, NDUFA12, AVL9, ATP5F1C, UBXN2B, DR1, DENND4A, WASHC3, CCDC88A, SGPP2, HMGA2, BPTF, PSMA5, GSTO1, RSRC2, DNHD1, SELENOP, HIGD2A, NAA15, RPS23, MDH2, MOXD1, POGZ, BCAP31, BNIP2, NUP43, LONRF2, TRIM13, PTAR1, HACD3, PEG10, FZD3, HBB, SYNJ2, ZDHHC20, DEPTOR, LHX6, ERV3-1, TFPI, EIF4E2, SNRPF, DNAJB11, RAB3IP, C14orf119, ARL2, SLC4A7, MED31, DENND2C, TNPO1, EXPH5, RPS15, RAD51C, ALMS1, ARL5B, C1GALT1C1, GAPDH, FAM199X, KLHL11, LPIN2, GCLM, EBF2, TMEM42, PLEKHA1, ZBED3, TSHZ1, PDLIM7, PPP6R3, HAUS5, ANKRD17
Column: pgen.1009684.s004.xls-S3_Table-gene

Paper: PMC8345867 (part 3 of 3)
